Gene lists read by software from the paper's tables and supplementary files (Rummagene). Names were converted to human gene symbols, whatever the organism studied; row order is not kept.

Genes (5): KRT31, KRT34, KRT35, KRT36, PPRC1
Column: sensors-22-00635.nxml--Activity
Caption: As shown in Figure 15, the proposed model of accuracy is 97.32% on WISDM. **Table 4**  Confusion matrix of model on WISDM datasetHA1HA2HA3HA4HA5HA6PRC

Paper: PMC8778132
